Paper: PMC8369021
Gene lists read by software from the paper's tables and supplementary files (Rummagene). Names were converted to human gene symbols, whatever the organism studied; row order is not kept.

Column: JCTH-9-528-s006.docx-0-Gene
Caption: volcano plot (Fig. 2C). A total of 216 differentially expressed genes are listed in **Supplementary Table 5**  Differentially expressed genes between Arid1a mutant and WT HCC samples (TCGA database, Firehose)  Click here for additional data file
Genes (221): SLC36A2, ITGA6, AKR1C1, ATG16L2, HEXIM1, GYG1, ARHGAP33, VASN, GPATCH4, MYO15B, DCUN1D2, PRKG2, RLBP1, SHROOM1, POTEC, KRTAP5-8, ANKS3, LYAR, MYO3A, LRATD2, ASCL1, POLM, CALML5, BYSL, CCDC39, FTL, ANP32B, MORN5, RBFOX3, SCEL, PLD5, TUBB2A, SLC51B, KCNN2, ATIC, KCTD8, KBTBD12, EIF4A1, MYC, FTHL17, ZGPAT, SH2B1, PTCHD1, SLC1A6, RASSF5, TRIM2, HNRNPCL1, MS4A2, PCP2, WDR55, GABRE, USP44, SH3BP2, MRPL44, IL36RN, LCN2, DDX31, EPS8L3, NFE2L1, TSPO2, PROM2, SNED1, CHRNA9, HOXD11, TSPYL6, SCNN1D, DLGAP2, CDH7, RNF39, DPF3, CHRM2, KRT16, ANXA8, SSMEM1, BDKRB2, CCNL2, ATP6V1G2, MATCAP1, TIMM9, PRSS8, IL13RA2, LYPD3, TULP1, PABPC1, SCO1, SACK1B, PILRB, ARPP21, UBE2R2, SUN1, HSPA8, PARP12, SHC4, RARA, ADRB1, RPL7, MAPK8IP3, FAM177B, LTB4R, MRGPRE, CELF5, VAMP1, BRICD5, IGFALS, CR1L, CALHM4, PPL, CBLN3, MEP1B, SYT9, NLRX1, DCAF12L2, MS4A3, PABPN1L, CSAD, PLET1, LTB4R2, ZDHHC11, NEBL, CLTRN, PLCZ1, ANKRD23, MAFB, BMP2, SNTB1, ANGPTL7, MRGPRX3, OR3A2, NOB1, WSCD1, DENND2B, PLPPR1, TNNI3K, FBXO25, SLC38A8, PRB3, TNRC6A, ENGASE, RPS6KA6, SSB, TCAP, CATSPERD, RPL22L1, EPHA7, GPX2, DGKE, ZNF735, ZMAT4, ADAM30, ST6GALNAC2, SLC5A7, GFAP, TNNT2, CD164L2, FGFR4, SERPINA1, TRMT5, ARK2C, GSTA5, VAX1, PEBP4, NCAM1, ATP6V1C1, FABP1, FAM13A, LGI1, AMOTL2, GARIN5B, RAB15, FRG2C, GPR150, SERPINB5, CKMT2, SLC6A15, RAB25, LARP6, CALB2, NIFK, CCDC160, SLC35D2, SLC7A9, TUFT1, PLEKHH3, MYL7, COL25A1, VIT, C1QBP, SS18L1, MPIG6B, MAS1L, CAPZA3, GARNL3, NYAP2, ADGB, FGF23, CCDC78, NTF4, NOP16, SBK1, FBXL16, EIF2S1, KLHL17, GCSAML, CT47A6, RGL2, CDH12, AGO2, ANKRD35, SEC14L3, PHLDB2, FGF17, WFDC2, MBD4, BMP10, TSSK3, RRP12, EIF5B, ADSS1, RELN, CRYBA1, GOLGA6D
